Paper: PMC10769453 (part 1 of 2)
Gene lists read by software from the paper's tables and supplementary files (Rummagene). Names were converted to human gene symbols, whatever the organism studied; row order is not kept.

Column: media-5.xlsx-15-18_mo_F_3xTg-AD_vs_WT-2000-2023_QIAGEN_All_rights_reserved
Caption: IPA to predict which upstream regulators are likely driving Alzheimer’s-associated differential expression and pathogenesis (**Table S5**)  Additional File 5: Table S5. Predicted upstream regulators in female and male 3xTg-AD and AD brains
Genes (1176): FANK1, ADRA1D, ARF1, BORCS8-MEF2B, CHRNA4, TWIST2, DICER1, STAMBPL1, FOXP3, RNASEH2B, F2R, BRIP1, FTO, TSHB, ESR1, TICAM1, E2F1, TGFBR2, S100P, FOSL1, CD247, FOXO1, SLC2A10, GAMT, EMC6, KCND2, F2, CD38, TPH1, CYP1B1, MLH1, HSF1, RBM20, NSRP1, REL, MAPK11, NPR1, PIAS1, CXCL12, SLC6A3, SLC1A2, CASR, POLR2M, EHD1, SMARCA4, EP300, HDAC8, PPP3CA, ITCH, TET3, ANXA11, INHA, BCL11B, DNMT3A, ARRB2, TGFBR1, TCF12, NR1H3, DIS3L2, FUS, HMG20A, CASZ1, NEUROD1, NUCLEOLIN, RGS4, MEF2D, IL5, HGS, ZNF665, SPTBN1, ATOX1, BMAL1, ZNF24, NCOR2, PTGFR, POU2F1, PES1, EGR2, PRELID1, CSDE1, FGF9, PREX1, LDLR, SRF, GH1, SDC4, PMS2, MAP2K1, KNG1, LIPE, S100B, CREM, TNK2, GDF2, RETNLB, YAP1, NFIC, MYF6, SP1, ATE1, LEF1, CTSG, CISH, EIF2AK4, IRF3, IGF2, MYB, SPNS2, MAP3K10, EGR3, BTG2, PARP14, ADARB2, SOX9, YWHAB, SCO2, PTPRJ, MTOR, RAI14, SFN, AKR1B1, AMBRA1, XDH, CHRM1, ARK2C, TP53, CDK5R2, GSE1, CEACAM1, KDM4D, TNFRSF14, NRG2, AGTR1, IL11RA, WT1, IGF2R, PSEN1, MKRN1, IL9, MAPK3, NAA10, SP3, NEUROG1, KLF4, SPMAP1, PTEN, NFYA, TCL1A, RIN3, BMP7, POMC, NFKB1, ZG16B, APEX1, SPZ1, ANGPT2, SHH, SEMA5A, NQO1, IL21, GPLD1, PNPLA8, PRRX1, DNAJA4, IKBKG, HSD11B1, PPARD, PTGS2, USP35, RPSA, CCL20, DMD, CSNK2A1, ZFP36L2, SERPINE1, CD99, OPRK1, DLX1, MMP14, CCDC62, IL10, CD44, CCND2, CXCL8, FOXO3, MAFA, STAT5B, RAB11FIP3, NMU, HEMK2, ANGPTL6, RELB, INSR, CD40LG, PIK3C2A, HTATIP2, NFAT5, SAFB, BMP10, UBA1, RBM24, ZKSCAN3, CCDC47, RPS6KA4, JUND, CALCA, RPRD1B, HGF, PLAC1, SRC, VAV3, HOXB7, BMP2, MRTFA, GPI, CDH2, GTF2I, GLI1, TUBB4A, LGALS1, MAFB, TCF3, CCT2, PDGFB, NRF1, NTRK1, MEF2C, CREBBP, CLDN1, CX3CR1, SMAD4, NSD2, MZF1, GNA13, NGFR, EIF2S1, THY1, EIF5A2, ADARB1, CACNA1C, WDR83OS, PTTG1IP, EWSR1, ZNF43, PSMD14, TIAM1, LTB4R, PTPN9, CERS5, CCT7, GCLC, GTPBP4, MGA, DDB1, ADAR, BRD4, IRF8, CHUK, STK11, C3, CCNA1, APOE, TNFSF11, JAK1, MYOC, BLACAT1, MAPT, FBLN2, SCN1A, PROK2, IFNB1, C5AR1, POLG2, OGT, SORL1, GCLM, SIAH2, HNRNPU, CSF2, CERS4, TGFB1, CDK6, PML, TRIM37, SIAH1, SUB1, ADAMTS13, KLF11, NBEAL2, NFKBIA, ABCB4, KDM8, FBXL17, ELOVL3, CMTM3, NCSTN, EIF2A, NUDT6, VGF, BCL2, SPIC, CGA, IZUMO1R, STAR, PDGFRA, SMARCD1, UBA6, TBL1X, PROC, GCH1, ITGB1, ZIC2, TNFSF10, INSIG1, POU5F1, RBPJ, CFI, CREB1, MYRF, RASSF1, IFITM3, TWIST1, ARID1B, TFAP2B, USF1, EPAS1, GRIN3A, TFE3, ACOT8, NDRG1, PKM, AGAP2, GPHB5, LIF, EHHADH, LMO2, SLC6A2, ADCY2, MYBL2, MYD88, OGA, PRKCE, SENP1, IRF2BP2, IL2, RASAL2, HFE, EPHB1, TAX1BP3, ALDH2, LEP, TEAD2, FOXA1, HBEGF, FZD10, TBPL1, KRIT1, SOX1, CLOCK, MAG, ZNF100, SMAD5, EPHA2, GPC6, VAV1, SETBP1, NFATC1, COL18A1, CDKN1A, GATA2, FGFR2, KITLG, PTGS1, HNRNPA1, IGFBP2, ELMO1, NKX2-5, CRK, PRKAA2, DUSP1, PIWIL4, RAMP3, SUFU, S100A8, TXN2, POLR2A, CSF2RA, PHF21A, FOXA2, ALOX15, LMNB1, TCF7L1, ALS2, CEBPB, APLN, SIX1, EEF1G, CYP2C9, GPR174, TPM3, BAG1, NR3C1, SIM1, PELP1, ETS2, ADRB3, SSTR2, KDR, WNT7B, NAB2, MYC, ANXA1, MPP3, DACH1, ADGRE2, NEDD9, FAAH, S100A9, ERCC6, S100A14, GRN, KIFAP3, ACBD3, ERBB4, FASTKD4, SRSF3, PIK3R1, ARHGEF1, NFIX, TEAD1, NDP, QKI, IFNG, ARG2, CHD4, TGFB3, SPI1, PSMA2, TNFSF13B, RAB27B, HNRNPA2B1, SFMBT1, CHADL, HSD17B4, DDX5, CD164, NOX4, IL1A, RPS6KA5, CSF1R, POLE2, SIX5, IKZF3, APBB3, STK24, LCN2, CAPRIN1, NCOA5, CLK4, TBK1, CDC14B, ADGRF5, DNAJC5, FGF19, SOD1, RUNX3, BRD2, NDUFAF3, ZNF106, PTOV1, CBL, ALOX12, PDLIM2, WFS1, RAB3B, CTSB, UBE2D3, HSP90B1, NR3C2, S1PR4, SOX3, BID, FRMPD1, ARHGDIA, MMP9, NREP, GABARAPL1, ANTXR2, DERL1, DAB2IP, NDRG3, PPY, VHL, STAT3, RORC, SERTAD1, SNCA, CDK20, TRPC1, DDI2, CDHR1, RAC1, ELK4, DKC1, DHX9, DACT1, LMNA, PFKP, LDB1, GCG, ZNF282, GSTK1, CCDC12, MAPK8, CEBPE, MRTFB, RAP1GAP, PIK3CG, A1BG, CSF3R, PDE6B, RXRA, HAVCR1, SST, CAPNS1, GNB1, FDX1, GNA15, CSK, STAT1, ZNF254, DLX4, IL6, MUC1, NRAS, TFAP2C, NEO1, GAST, CDK9, RRP15, ESR2, ZC3H11A, RELA, ATF4, RUNX1, ATP6V1C2, CTNNB1, RB1, IGFBP7, F7, ADIPOQ, ANXA2, PRKDC, LRBA, COMT, USP22, DSCAM, BHLHA15, M6PR, EPO, NOP2, JUN, IRF9, YY1, ILF3, CCK, JAG1, USP48, FOXC1, GPR37, CCR1, BRAF, NME1, SAMSN1, FOXC2, OSM, ADRA1A, ARHGEF25, IL1B, ATF2, MEMO1, TOB2, DKK4, CSF2RB, S1PR2, NACA, YY2, MUC3A, GFI1, NCK1, PDGFD, FBXO8, TLR3, TAB1, AKT1, DOCK1, ZNF431, LDHB, NR5A2, NFKB2, SREBF1, SPRY2, MAP2K5, PRKAG3, CDK3, PPARA, ARAF, VCAN, GPR17, NOCT, SUMO3, PRKAA1, SCN7A, STIM1, VEGFD, NOS2, CHRNA5, MEF2A, SLC2A12, ACTC1, EHMT1, BLNK, NONO, IFT20, TREM1, SLC6A4, GATA4, ST8SIA1, SYK, GATA1, PPP3R1, AHNAK, A2M, RPLP0, CHIT1, ARHGEF17, WNK1, ELK3, ID4, RAB4A, SELP, INSL5, CSF1, UQCC3, NBR1, INHBE, ATF7, CLEC12A, SBDS, H1-6, CTF1, HIPK2, THRB, SLC9A3, ADAP1, BHLHE40, TFRC, CFHR3, SPOCK1, PPARG, CBLC, PPARGC1B, NKX2-1, B4GALNT1, CLK1, MAPK7, CAV1, SLC2A1, PAK1, RAB5B, TFAP4, PAX7, ZEB1, GNE, PHF10, CELA3B, GON4L, AR, PAFAH1B1, EGFR, FOLR1, AK1, WNT1, ETV5, SIRT1, SOCS1, CDH3, REN, NR2E1, TAL1, ADRA2B, CXXC4, MAP3K5, KLF2, LBP, MED13, CNTF, FABP5, PTGER4, AKR1B10, ADCYAP1R1, ADORA2A, TSC2, PTTG1, ELANE, SMAD3, PARP3, MITF, GHRHR, AXIN1, SLC39A4, TRIM24, PTPRU, APOA1, TARDBP, EIF4E, KAT5, FBXL5, SELENOT, S100A12, NGF, NSUN6, TET2, AKR1C3, ZMYND10, FAM117B, ATF1, NCAM1, GNA12, CTNNBIP1, NPC1, SIX2, CYP19A1, CUL7, IL4, CDH13, MDGA2, TFAP2A, GDNF, VDR, SOX4, IL6ST, CLIC4, ZNF85, ESRRA, TGFBRAP1, RFX4, PLAT, ST8SIA4, MYOD1, PDPK1, HDAC3, HNF4A, GPHA2, F10, ZC3H12A, TFEB, CCN1, ACKR2, L2HGDH, IL36G, ZNF91, HDAC4, KCNJ2, FOS, EPGN, ADRA1B, GPX6, EIF2B5, MIF, UNC45A, OAT, DIO3, MXI1, OLR1, EDN1, RNF5, CYP2E1, ZNF140, GSTO1, ADAM10, PLAUR, IL3, PPM1B, SOD2, SULF2, STK40, CX3CL1, ZNF708, TRPV4, HOXA7, TAC1, SOX11, DRD2, SH2D5, MAP4K4, DDX17, DLGAP1, PRKCD, ODC1, WWP1, GLI2, PXDN, EBF1, VEGFA, OSMR, PTCH1, KDM1A, OPN4, RND3, ASAH1, MKNK1, IQGAP2, APCS, PRKCZ, SLC2A11, MYO6, GFRA1, DLGAP3, RAB7A, TH, FAS, RNF187, CPT1B, ASB9, EFEMP1, LRP1, GLUL, FLCN, WNT5B, PRELP, PRKCI, BCL6, RXRB, ARNT2, WNT3, RET, STAG2, RTN4RL2, FAF2, STAT4, INS, KLF6, GNAS, OTUB1, EMC2, CEBPD, ZNF503, IGF1, NCOA1, PTPRCAP, KLF3, SYVN1, AREG, HOXA9, HEYL, ATN1, P2RY2, MTO1, FGF14, TRIM21, SMAD2, ALKBH5, PENK, PSMC4, NFE2L2, KSR1, CNTNAP2, IL15, SCNN1A, NF1, SATB1, GRP, NLGN1, FAM120B, CCNDBP1, HRAS, PDGFC, TRH, BMX, MAPK1, NTRK2, ZBTB16, RPL9, DYSF, KCNJ12, ACVR1C, NOX1, TFPI2, ITGA5, SLITRK2, KIT, CHCHD10, GABARAP, XRCC5, AVP, SERPINA6, FOXO4, CDK11B, IRS2, FGF2, MTDH, IGF1R, CDH11, IL11, ALK, AGT, FMR1, FANCD2, VASH2, ZBTB10, TERT, JAK2, KLHL2, SMYD3, ZNF426, TP63, PER2, LAMA4, MNT, RNF7, GPR39, HADH, MAPK14, EXTL2, WNT5A, CERS3, ERBB3, TFF2, PBRM1, BIRC5, RNF14, CDK19, RANBP9, TTN, REST, BCAR1, MYCN, SOAT1, DPAGT1, SAG, TREM2, MAP3K1, NPM1, EZH2, C1QA, GABARAPL2, HRG, TSC1, NPVF, TP73, AIP, GNAI2, SCD, LCK, TEX11, RACGAP1, SUMO2, EPOR, ZNF528, HMGA1, FFAR3, SCAP, WNT3A, CDKN2A, CCND1, RYR1, TSHZ3, MET, EIF2AK3, IDO1, TET1, GTF2IRD1, PSEN2, CHD8, SAFB2, EGF, CYFIP1, MAPK9, KDM5B, IRS1, DSCAML1, ST6GALNAC1, DIO2, ARID1A, RAF1, GAS2L3, KDM5A, PROX1, PRDM4, FLT3, SNRPD1, IL33, MECP2, TCF20, KAT2A, MAT2B, KRAS, EGR1, THRA, HTT, SLC17A6, CSF3, BRCA1, SALL4, IFNL1, DNMT3B, PTPN11, SP100, DUSP4, ATP1A2, SDCBP, IFNA2, PRNP, HDAC5, EIF4G2, NDUFV1, IKZF1, RASSF8, FZD5, GAN, GOPC, TWF2, PPIF, ANTXR1, BDNF, GLI3, MYCL, PHIP, TCF7L2, HIF1A, VIPR2, DAB2, SLC15A4, NKX2-3, PCIF1, HS6ST1, SMAD1, FGF1, CAV2, PXN, CERS2, FKBP10, PSMB11, LRP6, PSMD9, NSD3, CDK8, MED16, ATP2B2, IPMK, ACHE, CSTB, CD28, PI16, RYBP, LTBR, FANCC, F2RL1, STAT5A, RTN4, EBI3, FN1, APP, CHKB, SCN1B, C1QL1, PLN, ELK1, RING1, PTH, AHR, PTPN6, PAX3, H2AX, ZMIZ2, RNF31, ID2, IL13, TLR4, CCAR2, ATM, AGER, NOTCH1, CD40, TNF, CAPN3, SEMA3F, BTNL2, SNAI1, EEF2K, CFD, AKIRIN2, CNPY4, SPAG6, CYP27B1, KIF22, MAPK8IP1, SLC18A3, FNIP1, PSMD6, SKIC2, POU2F2, NRG1, JUNB, ID3, TMEM184A, STAT6, SEMA3D, CCT4, RACK1, TDO2, CAPN6, PRKCG, RORA, FGFR3, ERBB2, OMA1, CTCF, RBL1, PPARGC1A, WDTC1, PIK3CA, TGFB1I1, TWF1, KCNJ9, PTPRC, CDCP1, IL17A, BPIFB1, UCHL1, TEAD4, IKBKB, SMARCA5, USF2, PIWIL2, GPR34, DPF2, PAIP2, PNPT1, EVA1C, STX2, PER1, RARG, AGTRAP, MST1R, TIMP3, ABL1, NMB, PHACTR1, ADCYAP1, CITED2, FZD7, PTX3, FADD, SCGB3A2, CFTR, ZBTB48, NFASC, ZNF429, CDK5R1, URGCP, EHD4, FEZF2, PTPRR, SOX2, CDC14A, ANKS1A, NKX3-1, GMNN, CALCOCO1, LRPAP1, ITPR2, ATP5IF1, PDX1, PRL

Column: media-5.xlsx-15-18_mo_M_3xTg-AD_vs_WT-2000-2023_QIAGEN_All_rights_reserved
Genes (1710): PDCL3, MBD4, TFRC, C5, IRF2BP2, KIT, CD38, CALCB, CDK5R1, HDAC7, SMURF1, DIO2, ATIC, CCND1, PCSK9, BAK1, PFN1, OLIG2, HAVCR1, FERMT3, SLPI, HFE, CCL7, CSK, TRIM31, TBX21, IFNA5, ACKR1, MFAP5, CCN5, DUSP5, PLIN1, VHL, SAR1A, LAMA5, PIK3AP1, PER2, CLEC12A, NT5E, SLC8A1, ITCH, FOXO4, PMM2, CCL2, SYVN1, HNRNPU, SERPINB7, SLC2A12, SYT11, USP37, IFNA2, MZF1, EEIG1, HDAC3, VEGFA, IRF3, TEAD1, SUB1, ITGB3, PLAUR, RETNLB, NRG4, NR3C2, MAP3K1, SOX10, MYC, PRF1, TWIST1, XDH, SART3, STAT2, CCL20, POU2F2, TLR4, SHARPIN, NKX2-3, SCAP, VLDLR, ANGPT1, MMP8, PDE6B, TRAF3, FKBP5, HSD11B1, SOST, KITLG, PLIN5, BDKRB2, FOXC1, PTHLH, IL18, SFTPC, IRAK4, ALDH1A2, ITGB2, MAFF, TRAF2, CD274, PRDM1, ACKR3, PTH, IL3, CD5, CEBPE, S100A9, TMEM120A, GPX1, RAB27A, PRKCG, DNMT3B, CCT7, ENG, TGFB1, VIP, TAS1R3, TRAF6, FZD9, CLEC1B, BCL3, CACNA1C, HNF4A, PPIF, TMEM165, GFI1, TG, ST6GALNAC1, DUSP1, FOXL2, IL27, PIK3C2A, PPP1R3G, LEF1, COL5A1, CBX7, IFIT2, FLT3LG, IL18R1, CD276, SMAD7, HIC1, TNFAIP3, IRX5, RXRB, NEU1, SNCA, SPDEF, TCF4, PDPK1, CLDN7, THY1, PITHD1, NGFR, GATA1, TBL1X, MAPK7, ARHGEF2, CSF3, HDAC4, PRKD1, FOXO6, SPTBN4, TNFRSF1A, IRF9, RBM5, NFYA, NKX2-1, FBXL17, RICTOR, EIF2AK4, NOTCH3, CFB, S1PR4, PDLIM2, PAFAH1B3, AKT2, CHIC2, SLFN12L, ZG16B, CALCA, SPARC, OMA1, PSG1, FOXO1, FTL, EEF1A2, GPR39, WNT5A, ISCU, BRAF, PXN, PAGR1, SOX4, JAK1, AGTRAP, IL34, ACVR1, CEBPD, BDKRB1, RGS10, TCF12, EGR3, ITGAL, UBR5, SRPK1, ARHGAP35, TIMP3, NUBP1, TCF20, TRADD, KCNK2, SASH1, TGFBR2, TLR2, PDGFD, CCR5, ATP8A2, COMMD5, IL1A, SLC40A1, UPF1, CXCR3, FLCN, ITGB4, SFRP1, LDHA, IFNA7, ACACB, NCOR1, COP1, PPP1R14B, IL5, USP8, SPHK2, LLGL2, FASLG, DSCAM, GSE1, SMPD1, MMP1, MAPT, CD47, ADARB1, FOXA2, ARNT, BRAP, GDF11, ST8SIA1, TIA1, AMBP, USF1, GPR174, TMEM178A, CD40, CHCHD10, ZNF202, KDM7A, COMMD1, CTLA4, SMAD1, IFNE, ZNF652, IL1RN, FCGR1A, DNAJA4, ROCK2, LTB4R, PLA2R1, NOSTRIN, HHEX, ZBTB10, ABCB6, ZNF140, MAOA, C3AR1, IL11RA, ADAM12, KIF5A, SCNN1A, GLIS1, NRF1, KAT7, RECQL4, EIF2AK2, SOX11, DIS3L2, IFNA4, CYBB, IGL, FTMT, SDHB, VEGFB, RIPK1, PIK3CG, SLC22A3, ZNF521, GPI, FFAR3, PRMT5, ADAM17, BANF1, ETV3, JUNB, BCL6, CFTR, GAS2, BACH1, ANXA11, PDX1, MRTFA, MAT1A, KRT80, SIM1, LRBA, IFI16, MYL2, ARNT2, IRF5, DPAGT1, DICER1, TSHB, ERBB2, ETV6, SLC2A4, RPL9, STING1, PANX1, HSF1, CXCL8, ZDHHC2, EIF5A2, FZD4, DGAT2, PRKAA2, STAR, SFMBT1, TRIM28, RIGI, SPZ1, ACBD3, UBE2I, SCARA3, CFI, JUND, TGFA, KDM5B, FGF10, GPLD1, PIWIL1, DPF2, KCNIP3, IFIH1, IL13RA2, ZEB2, GAPDH, RUNX3, CAPN3, NGEF, RPSA, LBP, PIM1, MAPK14, CCT4, F2R, GATA2, CDH11, TLX1, FUT8, FADD, PAEP, MAP3K8, S1PR3, ABCG1, SMARCB1, ZC3HAV1, KCNJ2, F2, PLEK2, ALS2, CD200, BIRC5, APOA1, TNF, GABARAP, RAG1, USP22, CTSG, CCDC3, ZC3H12A, HIF1AN, ADCYAP1, BMPR2, MLC1, AIM2, MED1, NFKBIA, TCL1A, CLASP2, DDX4, TICAM1, GYS2, WNT3A, IKZF3, ATP5IF1, S1PR2, FSHR, HEPH, SCARB1, NF1, PSEN1, IKBKE, ILK, CCL11, ERBB4, IL15, IL9, G6PD, CMYA5, ATF1, KDM6B, PRKD2, FAT1, IL27RA, FCGR2B, MLX, SCD, TNFRSF1B, CDKN2B, AGPAT2, KLF6, JAG1, NR1H2, NEUROG1, IRF4, EGR2, KRT3, GIP, IFNA17, CFHR3, ACVRL1, CD14, MUC1, BRD4, HNRNPK, IFNA10, ZFP91, FCER1A, PCM1, IL17F, CDK11B, ECSIT, LECT2, CLIC4, TENM1, MAP7, YY1, TBX5, FAHD1, CX3CR1, RUNX1, DNAJC5, IGF2BP1, PTPRB, SOD1, AQP11, CDHR1, AGER, NBR1, FSCN1, ZNF382, PRKCD, GNA15, HBB, HECTD2, MYOF, FABP3, MACROH2A1, STS, GRK3, GLUL, B4GALNT1, FMR1, IRGM, TCF7L2, FOLR1, HGF, TAF4B, GAB2, CD70, MYF6, GAS6, NEK7, CXCL12, PDCD10, CD2, COLEC12, ERG, KLF15, STXBP1, IL22, RARA, GH1, CYP4F2, TRIB1, IFNAR1, SPINT2, CARD9, EEF1G, CCBE1, TCIM, ADAMTS7, RBPJ, SERPINB8, EIF4B, CISH, PTK2B, HMOX1, IL12B, PPARG, CLOCK, INS, KAT5, VCAN, FLI1, IRAK3, OPN4, AGT, PF4, SAR1B, FAM3B, BHMT, ZIC2, OSBP, CR1, NHERF1, FTH1, ESR2, TRIM21, TRIM58, NOG, JADE2, ID3, PTTG1, IQGAP2, RAD21, SNAI1, PLCG2, EIF4E, SHC1, S100A4, HNRNPLL, TNFRSF8, CREBZF, LDHB, TFAP2A, IL10RA, SNTB1, KLK1, CASP4, DNASE2, ETS2, MAFB, RHOB, UROS, TRAF3IP2, CDC14A, MAPK1, KMT2D, TBK1, STC1, CCL5, S100A8, SP3, LCK, IMMT, HOXA3, ACO1, DDB1, SERPINF1, CERS2, RPL13A, NFKB2, NCOR2, LRP8, APOE, NCF1, NFATC1, KLK5, TRIM24, THBS4, FBXL5, WWTR1, ITPR2, TRIM37, OTUD1, PLG, IKBKB, RXRG, STK11, HCAR1, IFNG, PFKFB3, SCGB3A2, FH, MLLT11, RND3, PLP2, TRPV4, KLKB1, PKHD1, ZBTB16, CREB3, NRAS, PIWIL4, TERT, SIGIRR, IFNL1, CGAS, SGPP2, IL10, ZC3H12C, WT1, PARP9, RGS9, NFKBIZ, SERPINA1, NCOA3, RPTOR, CBL, GTF2IRD1, QKI, ISG15, CLDN5, SERPINA3, RETN, BMP7, B4GALT5, SMG6, CXCL3, PRRX1, AMH, HSPB2, BRD2, CDKN1A, RRAS2, STEAP3, RC3H2, HOXA7, SCARA5, DNAJC15, CCR2, HIPK1, TPH1, SLC38A5, EGFL7, EPHA2, PPARA, MMP9, ITGAV, SFN, COL18A1, EHF, CBFB, FGFR4, ZFP36, SMTNL1, PLAU, ERN1, PROCR, PFKFB2, MYBL2, SRD5A1, PTGER2, ARID1A, TRAF5, PABIR1, GNAQ, PPARD, RALGAPB, PAF1, NSD3, EIF2AK3, CSF3R, KLF11, TDP2, TARDBP, MYCN, SETDB1, TNFSF9, P2RY2, IDO1, RORA, TM7SF2, CREB1, OGA, HDAC2, IFNA6, SUMO3, HNRNPL, NUB1, CYP2E1, ST13, ELF1, UQCC3, PHACTR1, LEPR, ZAP70, INHA, MEMO1, SMAD4, CDKN2A, STX12, TSC2, ID2, CNTF, ATG7, IKZF1, FANCC, SRSF1, NSD1, ELAVL1, HLA-G, SPIB, VCP, CSF1R, CTNNB1, RARB, CSDE1, FEV, PAX5, NR4A1, PPARGC1B, CDK19, TCF3, DHX9, FOXN2, IL17RA, ST8SIA4, CTCF, IL2, TAFAZZIN, SSH1, CD40LG, C5AR1, DRD2, PKD1, SIAH1, FOXC2, TXN2, NDRG1, SDC4, ZBTB17, FBN1, CASR, N4BP3, EFEMP1, CLCN3, BCOR, FBXO45, YTHDF1, MOGAT1, PBX1, HMGA1, TREM2, SCIN, TLE3, ATF3, IGF1, MB, DCLK1, CXCR4, LCN2, FOXF1, NREP, VPS26A, IFNK, CHUK, SELP, EBI3, CNOT12, PROX1, ESRRG, CEACAM1, USF2, TMTC3, WFS1, HYAL1, ALDH2, PNPLA2, CD28, HJURP, COL4A2, FLT1, PTPN6, TYROBP, AIRE, ETS1, BCAP31, SLC9A9, ILF3, MGP, NCOA4, GABARAPL1, CYP2J2, HGS, POLDIP2, TEK, MITF, NRXN1, CLPB, MRGPRX3, ORMDL3, SS18, JAK2, FMO3, NOX1, HAS2, TYK2, KLF4, IFNL4, SLC16A1, ACAT2, FZD7, MTDH, VDR, ESRP1, TFEB, MYADM, MEF2C, PLA2G4E, RDH8, FAM117B, KCNK9, IL11, UPF2, ROCK1, CYP27A1, EGLN1, SENP1, AGTR1, ITGA3, BID, LAMA4, WTAP, SMARCA4, COLQ, SAFB, GLI2, IL33, NGLY1, ADAMTS12, HIF3A, UBAP1, HNRNPA1, CSTB, LONP1, INSIG2, IPMK, CDC14B, KLF2, CAB39L, HTT, MECP2, DDX5, CLK1, SMAD5, FGF7, DCAF1, CX3CL1, LPIN1, TAF12, EIF2B5, ZMYND10, ESR1, NR3C1, NFKB1, F3, USP20, NCSTN, PLK1, PCYT1A, PSAT1, CFD, STXBP2, KDM4B, SGK1, ASCL2, METTL1, MSC, TINCR, PLD1, C1QA, AKT1, STAT5A, MAFG, AAMDC, HOXC6, PML, TDO2, DUSP11, IL6ST, PTGER3, MOG, PSMB11, GLI1, DYSF, FZD10, FDXR, ALDH1A1, LGALS12, G6PC3, MMP14, STK40, HADH, ACACA, NPFF, THPO, SP100, ASAH1, GRN, GLIS2, CLPP, MAP2K7, CDH1, GPS2, TNK1, TXNIP, ATG5, ETV2, STIM2, MKNK1, RNASEH2B, RACK1, CAV2, SMAD3, HRG, DLL4, ELOVL3, BRCA1, MED16, C9, YTHDF2, DLK1, INSR, CTSA, RAC1, SMO, SRF, EPHB4, OLR1, CHI3L1, GPR4, RGS4, HRH3, FGFR3, ABL1, PLK2, CPT1B, LILRB1, GRB10, CEBPA, SUZ12, FHL2, SRSF2, OSM, PTEN, PHLDA1, SP1, PCBP2, CD164, DPH5, ACOX1, PRKN, FES, CBFA2T3, DDI2, FOXA1, MAP3K5, RHO, NR1H4, IFNA16, IGF2BP2, NRG1, GABPA, BAX, PTP4A1, IRS2, TNFSF12, ROR1, TSKU, BICD2, KAT2B, C7, RABGEF1, NUMB, YBX1, NRN1, DOCK8, DLX4, BCL2, KDM8, WNT5B, LHX1, PRKCE, RORC, SELENOP, ETV4, PCYT2, TP73, CLIP1, IDH2, OGT, HES3, CHD4, CD247, PIAS3, SMAD6, ARRB2, POLR2A, FKBP10, KRAS, BTK, HEMK2, DPYSL2, SCN1A, RASSF1, SERPINB3, MAP3K14, ARSA, LEP, OSMR, MYB, NFAT5, LRRC17, NRDE2, ATXN3, RBM20, IFNGR1, RNASEH2A, NPC1, IFIT1, SERPINB4, PIK3CA, NFKBIB, PRKCA, CSF2, CLEC10A, IRS1, PPP2CA, FGF19, CCNC, NLRP12, RB1, TREX1, PHIP, ZSCAN18, RNASEL, SP110, CLK4, HAND1, F2RL1, ANGPT2, GBP1, FOXP3, RAB4A, ZEB1, ELP1, ADORA2A, NR1H3, ZNF281, DOT1L, MAP2K1, CSF1, FTO, INSL5, FOS, SETD2, THRB, ZFPM1, CYP19A1, TRIM14, ELOVL5, GNA14, SBDS, CD44, SOX9, CCR1, MAVS, ENAH, KDM5A, OTX2, SLC25A10, LIPE, MAFA, GAST, NOS2, OSCAR, PTPRJ, CORT, HOXA9, ASIP, CDK5, STAT6, CDK5RAP2, KLF1, BNIP3L, GATA3, IFNAR2, HBEGF, PAX3, PDCD1, STK24, EIF4EBP2, ZNF217, TMPRSS6, RELA, CYP1A1, POU2AF1, PSMD4, CDK6, SOCS3, HDAC6, LRRFIP2, DDX17, CD200R1, TNPO3, EGR1, SQSTM1, NR0B1, RGS2, CASP8, SULT1E1, STRA6, DNAH8, UCP1, TICAM2, CAV1, ZFPM2, POU2F1, IGFBP3, RC3H1, P2RY4, PNPT1, AREG, AR, ALOX15, TNFSF13B, ABCA4, HIF1A, EXTL2, RCAN1, CALR, IL36G, NLRP1, HDAC8, USP7, ZNF106, IL1B, CTBP1, STUB1, HEY1, EIF4EBP1, GNAI2, SYK, RELB, MIF, ODC1, PDPN, NMU, DYRK1B, PPIA, PKM, ABCB7, FBXO42, MAP2K3, PURA, TLR3, ELANE, TNFSF11, IPO5, GATA6, IL4, FABP5, EIF6, TP53BP2, LDLR, IRF8, STARD3, ZBP1, ADRA1D, TGFBR1, PTN, PTGER4, ADRA1A, ALKBH5, EIF2A, MAPKAPK2, ALOX5, ANXA1, KCNK13, LGALS1, SIAH2, MIEF2, INSIG1, RIPK2, SSTR2, ADRA2B, TRIB3, GABRB2, MAP3K7, IZUMO1R, AHCY, PCGF2, HAMP, NLRP3, CNOT7, ESRRA, ATP2B2, SPOP, YAP1, ITGA9, PDGFC, MYOD1, SEMA5A, CDK9, PARP1, ANO1, HIVEP1, GDF2, DIO3, SPTBN1, BRIP1, FAS, ADAM15, ATR, SFTPA1, FGF2, ACTB, HMGXB4, MMP2, MAP4K4, TASL, CAMP, MNT, OPA1, DYNC1H1, PSEN2, RELL1, COMMD9, CASZ1, LOXL2, GPR15LG, BHLHE40, RHOJ, IFITM3, PRDM16, ADGRE2, FGF1, SMARCA2, CCAR1, PRMT1, HOOK3, IHH, FURIN, EDN1, IL2RG, LGALS3, H3C14, AHI1, EGFR, ATAD3A, CHKB, SEMA7A, IL25, IL21, PPP1R15A, GNB1, SHH, ITGAM, GKN1, VIM, FRS3, SRSF6, CTNNA1, SIRT6, CARM1, CCN1, KDM1A, KRT17, GPR151, MYD88, LDB1, PTGS1, NGF, ATXN1, ITGB1, SRC, TFEC, TLR7, PER1, FOSL1, RUBCN, CEBPB, CYP27B1, SLC4A1, FXN, MAP2K4, CDKL2, FN1, PRNP, BCL2L12, SERPINC1, ERBB3, RAPGEF3, RYR1, MVP, CPB1, ZDHHC7, CLU, FILIP1, ATP6V1C2, VCAM1, AKR1B10, APC, AHSG, ZNF496, BMP10, XBP1, EFNA4, ICAM1, DGKE, SALL4, EGF, ITGB8, C3, GCH1, HDAC1, IFNA21, DCN, NR5A2, DMD, CMTM3, ADAM10, TET2, SPI1, KDR, ELMO1, PRDM5, CDC73, KEAP1, CDC20, IRF6, MRTFB, MAPK9, FOXO3, CDK8, TNFSF14, COL1A1, ZNF134, SAA1, ABCB4, NRG2, EHMT2, CHD7, MEF2D, PON1, POFUT1, VAV3, ID4, DEPTOR, TRNAU1AP, ZNF184, NR0B2, SIRT1, COPS5, SND1, IFNLR1, RAF1, TP63, BMP4, NFATC2, NHLH2, POR, MST1R, NAB2, SREBF2, PLN, APP, STAT1, ITGA5, DAB2IP, PGD, MGA, PIK3R1, IL6R, GHRL, ATF4, S100P, BRD3, SREBF1, ANGPTL3, LYN, EMD, IL32, SMPD3, ATN1, SLC9A3, NQO1, THRA, AHR, LRP1, EPOR, TNFSF10, MLLT3, SLC19A1, PI16, FAAH, UBE2C, PPP3CB, PKNOX1, SORL1, NSD2, FUNDC1, IL13, PARP14, IL1R1, E2F1, FCGR2A, PTPRCAP, SOX2, EP300, ELP3, SOCS1, LAMP2, SLC22A5, NDUFA11, NEDD9, STAT4, HOXD10, SLC2A1, EBF1, CLEC4A, MET, BSG, JAG2, SKIC2, GNPTAB, FOXM1, RRAD, PIK3R2, ETV5, BLVRA, LTBR, PTX3, PRODH, TEAD2, EPO, HNF1A, NDP, MEF2A, RNF40, CTF1, IFNB1, TMEM139, PFKP, TGM2, SELL, DAXX, AQP1, POSTN, CAT, LMO2, USP18, SH2B3, OBP2B, ABCC1, IFNA14, FGF21, ANGPTL8, MTOR, SLC27A5, YTHDF3, KRT5, ADAMTSL2, GAN, DACH1, NOTCH1, SLC9A1, REL, KDM3A, MAFK, ZNF646, HNRNPA2B1, TREM1, CCT2, ATM, SRRM1, RBCK1, H1-6, MMP11, RUNX2, PRKCZ, BABAM2, VIPR1, TYR, EPAS1, BMP2, OSBPL8, MEX3A, WDTC1, CUL3, PLA2G2D, PSME3, SAMSN1, IREB2, LRRC8A, SMARCA5, NPM1, TAB1, DHCR24, TLR9, ADAMTS13, SPRY2, GNAS, STAT5B, SENP3, IKBKG, DOCK1, IL17RC, COX6A2, GSTO1, IRF7, HRAS, TEAD3, SATB1, IL12A, F10, TTC36, NBEAL2, EHD2, CNR1, AK1, SCGB1A1, GRIN3A, PRL, RNF14, TEAD4, IFNL2, IGF1R, BDNF, IL6, BCL2L1, L2HGDH, WFDC1, TP53, PPARGC1A, HMG20A, PLK4, PTPN11, ARHGAP21, FDX2, IFNL3, GCG, CRK, EIF2S1, PSMC3IP, SPP1, SERPINE1, CIP2A, SETBP1, NKX3-1, SOAT1, GATA4, KLRC2, LPL, IL17A, IFNA8, INSC, NFE2L2, RTN4, BMAL1, DGCR8, PRKAA1, NONO, LMNA, NAMPT, ITK, GABARAPL2, POLG2, EZH2, KDM3B, CITED2, ERCC6, ADAM21, RNF31, CREBBP, PTGS2, NFIC, SERPINA6, PGR, APLN, MXD1, FGFR2, MAPKAP1, ADIPOQ, DTX1, STAG2, CBX2, UBA1, IRF1, KCNJ10, PDGFB, IL23A, PPP3CA, MYBPC3, CLEC4G, F7, NFYB, ACKR2, SLC15A4, MLXIPL, SOX7, XRCC5, DDIT3, KLF3, LAMA2, MEOX2, CYB561A3, NSUN6, STIM1, GSDMB, SIGLEC8, NCOA2, THAP11, RGS11, POGLUT2, PTGES, EXT1, NEIL2, IL15RA, NPR1, ECM1, NR1I2, MYO5A, PRKCI, KLK10, RBM3, TGFB2, FLT3, PRKAG3, SMPX, SLC6A4, ADAR, IRF2, RET, SUMO2, LIF, METTL3, NXF1, CTSS, TSC1, LIPG, TLN1, MAP2K2, EXO1, FKBP4, MDK, NR1I3, CXCR2, ETV7, MAPK8, OSTM1, SLC39A8, RXRA, JUN, LMNB1, EHMT1, ULK4, HEATR5B, NOS3, PRELP, DNMT3A, TBXA2R, A1BG, SORCS3, RNF5, THEM6, NOX4, HIPK2, RHOH, STEAP2, HSPA5, HOXA10, PA2G4, IKZF2, CD69, JAM2, CLCN5, CELA3B, KLF5, KL, CYP4A11, PROK2, BTNL2, PAFAH1B2, PLAG1, TNNI3, CHADL, PROC, RHOA, STAT3
